Paper: PMC8936463
Source: Rummagene, which extracts columns of genes from supplementary tables. Genes are given as human symbols even where the study used another organism, and not in the table's order.

Column: pgen.1010073.s002.xlsx-S1_Table-Abbreviation; pgen.1010073.s003.xlsx-S2_Table-Experimental_Cell_Differentiation_Details
Caption: Figs 1, **S1**  Details of samples used in the study.References are provided in a separate tab.(XLSX)  Click here for additional data file
Genes (7): C5, RLN2, C6, HMX1, C4A, C3, C2

Column: pgen.1010073.s009.xlsx-S8_Table-Gene
Caption: Figs 1, S1, and S2, Methods, S1–**S8**  Details and results of the qPCR analyses.(XLSX)  Click here for additional data file
Genes (20): SP7, BGLAP, ACAN, ALB, NANOG, COL2A1, SOX6, IBSP, GUSB, COL11A1, SOX17, MIXL1, RUNX2, PPARG, GAPDH, COL1A1, FABP4, SOX9, TBXT, POU5F1
